Paper: PMC7790825
Source: Rummagene, which extracts columns of genes from supplementary tables. Genes are given as human symbols even where the study used another organism, and not in the table's order.

Column: 41419_2020_3364_MOESM1_ESM.docx-0-Gene_names
Caption: them, ANXA2 exhibited the highest unique peptide number and sequence coverage rate (Supplementary Table **S1**)  Table S1
Genes (6): ACTB, ANXA2, EEF1G, HSP90AA1, HSPA6, YWHAZ
